Source: Rummagene, which extracts columns of genes from supplementary tables. Genes are given as human symbols even where the study used another organism, and not in the table's order.

Genes (18): CCNB1, CDKN1A, DCTN2, ESR1, GADD45GIP1, IKBKG, MAP2K7, MAP3K4, MAP3K5, MAPK14, PCNA, PPARA, PPARD, PPARG, RARA, RWDD2B, RXRA, TSNAX
Column: v1.xml-Table_3-Genea

Paper: PMC3765067
